Gene lists read by software from the paper's tables and supplementary files (Rummagene). Names were converted to human gene symbols, whatever the organism studied; row order is not kept.

Genes (12): MBD4, MPG, MUTYH, NEIL1, NEIL2, NEIL3, NTHL1, OGG1, SMUG1, TDG, TMED7, UNG
Column: ijms-23-07286.nxml--Enzyme
Caption: is DNA glycosylases, a class of enzymes participating in DNA base excision repair (BER) (**Table 1**)  DNA glycosylases from humans and E. coliHumanUNGTDGSMUG1MBD4NTHL1MUTYHOGG1MPGNEIL1NEIL2NEIL3E. coliUngMugNthMutYAlkATagFpgNei

Paper: PMC9266487
